Paper: PMC9354089
Source: Rummagene, which extracts columns of genes from supplementary tables. Genes are given as human symbols even where the study used another organism, and not in the table's order.

Column: Table1.XLSX-Table_S1-Gene_Symbol
Caption: Click here for additional data file
Genes (180): PDLIM1, RIN3, HACD1, CRIP2, TMBIM1, ITM2B, CD79A, TUBA1A, SOX4, GIMAP2, UCP2, ARHGAP27, TFPI, SEPTIN11, MAFF, CCND3, TGFB1I1, YPEL3, MYLIP, KLF13, MAP1LC3B, RAB13, SH3BGRL3, LAPTM5, S100A6, TXNIP, HCST, DDIT4, HMGN3, LMNA, KLF7, ZCCHC7, MBOAT7, RNF24, MYADM, H3C4, CD68, RAB37, AHNAK, NEU4, CSRNP1, TLE5, CEBPA, LRP10, NFE2, STAM, ISG20, ERV3-1, S1PR4, NFKBID, HLA-E, ANPEP, CD69, ARID5B, S100A4, HHEX, NHERF1, ACTG1, FLNA, RHOG, ANXA1, PRELID2, RAP2B, ADAM8, CD34, HSD3B7, TAGLN2, MAFG, RHEX, YWHAZ, PTPN6, KLF3, STING1, LIMS1, H1-0, CALCOCO2, CXCR4, TMEM43, H2BC5, SQSTM1, XAF1, RCSD1, S100A10, FHL1, PDE6G, IFI44L, CD244, NHERF2, CDKN1A, FSCN1, CAPN2, C1orf56, CD79B, VAT1, CRIP1, NR4A1, DDAH2, SSBP2, TM6SF1, RNH1, CDKN2D, CD37, CFP, KLF6, EZR, MYO1G, H2BC21, WDR49, MTSS1, YPEL5, CXCL8, TSC22D3, MYO1F, CLN8, LYN, AP1S2, CARD19, GBP2, H2AC8, RNF125, R3HDM4, CD52, CD99, RHOB, ORAI2, RHOC, H1-2, SOX15, SLC2A6, CAPN1, TPPP3, ZFP36L2, TRPV2, PNMT, CAMK1D, CDC42EP3, H2BC12, H1-10, CDC42SE1, IRF7, SLC9D1, KLF2, CD9, ZBTB16, FAM117A, MIDEAS, LGALS1, MTURN, AREG, GAS7, ANXA2, BIN2, CAST, DBI, CD44, CD82, ZNF581, FMNL1, H2AC18, H2AC6, CCM2, CEBPB, P2RX5, EMP1, PER1, TRIM47, WASF2, TP53I3, PTTG1IP, PIK3IP1, IL3RA, CD53, EMP3, MARCHF1, VIM, ATF3, ADGRE2, BTG2, PLP2, BMP3
